Source: Rummagene, which extracts columns of genes from supplementary tables. Genes are given as human symbols even where the study used another organism, and not in the table's order.

Genes (1018): A2M AARS1 AASDHPPT ABCA1 ABCA8 ABCC4 ABCE1 ABCG1 ABLIM1 ACACA ACAT1 ACHE ACKR1 ACOT9 ACSL1 ACTA2 ACTB ACTC1 ACTN1 ACTN3 ACTR1A ACTR2 ACTR3 ADAM9 ADAMTS1 ADAR ADARB1 ADD3 ADH1B ADH5 ADIPOQ ADIRF AEBP1 AFF1 AGPS AHCY AHCYL1 AK1 AKAP1 AKAP11 AKAP12 AKAP9 AKR1A1 AKR1B10 AKR1C1 AKR1C3 AKR7A2 ALDH1B1 ALDH2 ALDH3A1 ALDH3A2 ALDH4A1 AMOTL2 AMPD3 ANAPC2 ANAPC5 ANGPTL2 ANK2 ANKRD1 ANP32A ANXA1 ANXA11 ANXA2 ANXA4 ANXA5 ANXA6 ANXA7 AP2B1 AP2M1 APC APEX1 APLP2 APMAP APOE APP ARF5 ARFGAP3 ARFGEF1 ARHGEF7 ARL1 ARL2 ARL6IP5 ARPC1A ARPC3 ARPP19 ARPP21 ART3 ASMTL ASPH ASPN ATG3 ATP1B3 ATP2A1 ATP2B2 ATP5IF1 ATP5MC1 ATP5MJ ATP5PF ATP6AP2 ATP6V0E2 ATP6V1B2 ATXN1 ATXN10 AXL AZIN1 B2M BABAM2 BAG6 BAZ2B BCL2 BCL2L1 BDH2 BHLHE40 BIRC2 BLCAP BNIP3L BPTF BRD2 BTF3 BTG1 BUD23 C1QA C1R C1S C3 CA3 CAB39 CALD1 CAMKK2 CANX CAP1 CAP2 CAPN2 CAPNS1 CAPZA1 CASQ2 CAT CBFB CBLB CBR1 CCN1 CCN2 CCN5 CCNC CCNG1 CCNG2 CCNL1 CCT2 CCT4 CCT6A CCT7 CCT8 CD14 CD164 CD44 CD63 CD74 CD81 CD99 CDC42EP3 CDH15 CDKN1A CDKN1C CEBPA CEBPG CELF2 CES2 CFAP20 CFD CFH CFL1 CFLAR CHERP CHGB CHP1 CHRNA1 CHRNB1 CHRND CHRNG CILP CIRBP CITED2 CKAP4 CKB CLEC2B CLIC1 CLIC4 CLK1 CLOCK CLPTM1 CLTC CLU CNN3 CNOT3 COL15A1 COL1A1 COL1A2 COL3A1 COL4A1 COL5A2 COL6A3 COMT COPA COPB1 COPS4 COPS7A COPS8 CORO1C COX15 COX5A COX5B COX6A1 COX6A2 COX6B1 COX6C COX7C COX8A CPNE1 CPNE3 CPQ CPSF6 CREBZF CREG1 CRIP2 CRTAP CRY1 CRYM CRYZ CSE1L CSNK1A1 CSNK2A2 CSNK2B CST3 CTNNA1 CTSB CTSD CTSK CTSO CTTN CXCL14 CYB5R1 CYB5R3 CYP26B1 CYP2J2 DAPK1 DARS1 DBI DCLK1 DCTN4 DCXR DDAH1 DDB1 DDX17 DDX24 DDX39A DDX3Y DDX41 DEPP1 DGCR2 DGKD DHX15 DHX9 DIAPH1 DICER1 DLG5 DLK1 DMD DMPK DMTF1 DNAJB4 DNASE1L1 DNMT1 DPT DPYSL2 DRG2 DSTN DUSP1 DUSP10 DYNC1LI1 DYNC1LI2 DYNLL1 DYNLT3 ECI2 EDF1 EEF1A1 EEF1A2 EEF2 EGR1 EID1 EIF2S3 EIF3A EIF3B EIF3D EIF3E EIF3G EIF3M EIF4B EIF4E2 EIF4EBP1 EIF4ENIF1 EIF4G3 EIF4H ELAC2 ELN ELOVL5 EML1 EMP1 EMP3 ENDOG ENO1 ENO3 ENOSF1 EPB41L3 EPHX1 EPS8 ERBB3 ERBIN ERGIC3 ETF1 ETS2 EWSR1 EXOSC10 EZR F13A1 FABP3 FADS3 FAH FAM13B FAM193A FAM50A FASN FBLN1 FBLN2 FBLN5 FBN1 FBP2 FBXW2 FDXR FEZ2 FHL3 FIBP FILIP1L FKBP3 FLII FLNA FOS FOXO1 FRZB FST FUBP1 FUCA1 FUS FYN FZD7 G0S2 GABARAPL2 GADD45A GADD45G GAMT GAS1 GATM GBP2 GCFC2 GDI2 GJA1 GLG1 GLUL GMFB GMPR GMPR2 GNAI3 GNB1 GNG10 GNG5 GOLPH3 GPAA1 GPC1 GPNMB GPS1 GPSM2 GPX1 GPX4 GRB10 GREM2 GSK3B GSN GSTM1 GSTM2 GTF3C3 GTPBP4 GUK1 GUSB H1-10 H1-2 H2AZ2 HAT1 HBS1L HDAC4 HERC2 HEXIM1 HEY1 HIF1A HK2 HLA-A HLA-B HLA-C HLA-DPB1 HLA-DRA HLA-DRB1 HLA-G HMG20A HMG20B HMGB1 HMGCS2 HMGN2 HNMT HNRNPAB HNRNPC HNRNPD HNRNPDL HNRNPK HNRNPM HNRNPR HNRNPU HOMER3 HOXA10 HPRT1 HRAS HSP90AB1 HSPB8 HSPG2 HSPH1 HTATSF1 HTRA1 HUWE1 IARS1 ID2 ID3 IDH3G IDI1 IER2 IFI16 IGF1 IGFBP4 IGFBP7 IL1R1 ILF2 ILF3 ILK IMPDH2 ING3 INPPL1 IP6K2 IPO5 IQGAP1 IRAK1 IRF7 IRS1 ITGAV ITIH4 ITM2A ITM2B ITPRID2 IVNS1ABP JAK1 JPT1 JUP KCNB1 KCNN3 KCNS3 KDM5D KHDRBS1 KIFAP3 KLC1 KLHDC2 KPNA4 KRAS LAMA2 LAMB2 LAMC1 LAMP1 LANCL1 LAP3 LAPTM5 LCAT LDHB LGALS1 LGALS3 LGALS3BP LGMN LGR5 LHFPL6 LIMA1 LIMK2 LIN7C LITAF LMCD1 LMNA LMO2 LMO4 LMO7 LMOD1 LRRC17 LRRC2 LRRFIP2 LSM4 LSP1 LTBP1 LTBP2 LTBP3 LUC7L3 LUM MACF1 MACROH2A1 MAEA MAFB MAGED1 MAGED2 MAN2C1 MAOB MAP2K1 MAP3K4 MAP3K7 MAP4 MAP4K3 MAP4K4 MAPK1 MAPRE1 MAPRE3 MARCHF7 MARCKS MAT2A MBD3 MBNL2 MCM2 MCM3 MCM6 ME1 ME2 MED17 MED23 MED6 MEF2A MEF2C MEFV MEST METAP2 MICU1 MKNK2 MKRN1 MLF1 MLF2 MMP2 MN1 MOAP1 MRAS MRC1 MRPL33 MRPL49 MSN MSRA MT2A MTHFD2 MTR MXRA7 MYBPC2 MYBPH MYC MYF6 MYH11 MYH2 MYH3 MYH8 MYH9 MYL12B MYL3 MYL5 MYL6 MYL6B MYL9 MYLK MYO10 MYOF MYOG MYOM2 NACA NAPA NARS1 NBR1 NCOA1 NCOA2 NCOR1 NDFIP1 NDRG2 NDUFA3 NDUFA6 NDUFB3 NDUFB4 NET1 NFE2L2 NGRN NHLH2 NINJ1 NISCH NKTR NME1 NONO NOTCH2 NPC2 NPM1 NR2C1 NRAP NRIP1 NSFL1C NUCB2 NUCLEOLIN NUMA1 NUP107 NUP153 NUP88 NUSAP1 NXF1 ODC1 OGA OGDH OGT OPTN P2RX5 P4HB PABPC1 PABPC3 PACSIN2 PAFAH1B1 PAM PANX1 PCDH9 PCM1 PCNA PDAP1 PDCD6IP PDE4A PDGFC PDGFRA PDGFRL PDIA3 PDK2 PDLIM2 PDP1 PEA15 PECAM1 PFKM PFKP PFN1 PFN2 PGAM1 PGAM2 PGD PGLS PGRMC1 PICALM PIP5K1B PITPNB PKD2 PKM PLA1A PLA2G4C PLAAT1 PLCE1 PLIN1 PLIN2 PLIN3 PLN PLP2 PLPP3 PLS3 PLTP PLXNA2 PNKP POLD2 PON2 POSTN PPA1 PPIB PPL PPP1CA PPP1R12A PPP1R1A PPP1R3C PPP2R1A PPP4R1 PRDX4 PREB PRKACB PRKAR1A PRKCSH PRKDC PRMT1 PRMT2 PRNP PRPF18 PRPF3 PRPF6 PRPS1 PRRX1 PSAP PSMB7 PSMC3 PSMC5 PSMC6 PSMD10 PSMD5 PSMD8 PSME1 PSMF1 PTGDS PTMA PTPN3 PTPRF PTPRK PTTG1IP PUM2 PXN RAB11A RAB14 RAB40B RABGGTA RAD21 RAN RANBP2 RASA1 RBBP4 RBBP7 RBM3 RBM39 RBM5 RBMS3 RBP4 RBPJ RCAN2 RCBTB2 RCN1 REV3L RGS2 RGS3 RGS5 RHOA RHOB RHOC RIOK3 RNASE4 RND3 RNF103 RNF14 RNH1 RNPEP RNPS1 RO60 RORA RPL11 RPL12 RPL14 RPL15 RPL18 RPL36 RPL3L RPL7 RPL8 RPLP0 RPN1 RPS12 RPS19 RPS27A RPS27L RPS4Y1 RPS6 RPS6KA5 RRAD RRAS RREB1 RSRC2 RTL8C RTN3 RUVBL2 RYR1 RYR3 S100A10 S100A11 S100A13 S100A4 S100A6 S100A8 SACS SAT1 SATB1 SCAF11 SCARB2 SCD SCFD1 SCN3B SCN5A SCP2 SCT SDF4 SEC22B SEC24B SEC31A SELENOT SELENOW SEMA3F SEMA4D SERINC3 SERPINF1 SERPING1 SETMAR SF1 SF3B1 SF3B2 SFPQ SFRP4 SGK1 SH2B2 SH3BGRL SH3BP4 SH3BP5 SHB SHC1 SIK1 SKP1 SLC16A7 SLC24A3 SLC25A4 SLC25A5 SLC30A9 SLC38A1 SLC39A6 SLC7A6 SLIT2 SLPI SMAD1 SMARCA2 SMARCA4 SMARCD3 SMARCE1 SMC1A SMS SNAP23 SND1 SNN SNRNP70 SNRPG SNTA1 SNTB1 SNX7 SON SOX4 SPAG9 SPARC SPARCL1 SPRY2 SPTAN1 SPTBN1 SPTLC1 SQOR SREBF1 SRP72 SRPK2 SRPK3 SRPX SRRM1 SRRM2 SRRT SRSF10 SRSF11 SRSF3 SRSF5 SRSF6 SSB SSBP2 SSR1 SSR4 ST6GALNAC4 STAG2 STAM STARD7 STAT1 STAT3 STAU1 STIP1 STK38 STRN3 STS STX16 STX4 SUPT16H SUPT5H SYNC SYNGR2 TACC1 TAGLN TALDO1 TAPBP TAX1BP1 TBCA TBCB TBCC TCEAL1 TCEAL9 TCERG1 TCF12 TCF4 TEAD4 TERF2 TFCP2 TFRC TGFB1 TGFB3 TGFBI TGFBR2 THBS4 TIA1 TIMP1 TIMP3 TJP1 TLE2 TM9SF2 TMED2 TMSB10 TMX1 TNFRSF10B TNFRSF12A TNS3 TOLLIP TOMM20 TOP1 TP53I3 TP63 TPD52 TPD52L1 TPD52L2 TPPP3 TPR TPSAB1 TRA2B TRAK2 TRAM1 TRIB1 TRIM16 TRIM28 TRIM32 TRIM44 TRIM8 TRIP12 TRMT11 TRRAP TSC2 TSC22D1 TSPAN3 TSPAN8 TUBA1A TUBB TUBGCP2 TUFM TULP4 TXN TXNDC9 TXNIP TXNRD1 TYROBP TYRP1 U2AF1 UBA1 UBE2B UBE2E3 UBE2S UCP2 UCP3 UGCG UPF3A UROD USO1 USP1 USP11 USP14 USP22 UTRN VAPA VARS1 VCAN VCP VEGFA VIM VPS28 VPS45 VPS51 WDR13 WDR46 WWTR1 XPO1 XRCC5 XRCC6 YME1L1 YTHDC1 YWHAH YWHAQ YWHAZ YY1 ZBED5 ZBTB16 ZEB2 ZFAND6 ZFP36L1 ZFP36L2 ZFPM2 ZFR ZMYND11 ZNF12 ZNF207 ZNF91
Column: 12017_2025_8847_MOESM1_ESM.xlsx-DEGs-Unnamed_6

Genes (2125): AADAT AAK1 AAMDC AARS1 AASDHPPT ABCA8 ABCB6 ABCC1 ABCC4 ABCF3 ABHD17A ABHD3 ABI2 ABI3BP ABLIM1 ABLIM2 ABRA ACACA ACACB ACADS ACADVL ACO2 ACOT2 ACSF2 ACSL3 ACSM3 ACSS1 ACSS2 ACTC1 ACTG2 ACTN3 ACTR10 ACTR1A ACTR3 ACVR2B ADAM17 ADAM22 ADAM23 ADAMTS1 ADAMTS19 ADARB1 ADAT2 ADCY2 ADCY9 ADD3 ADGRL2 ADGRV1 ADHFE1 ADIPOQ ADIPOR2 ADNP ADRM1 ADSL ADSS1 ADSS2 AEBP2 AFDN AFF4 AFG1L AGBL3 AGFG1 AGPAT5 AGPS AGT AGTR1 AHNAK AHR AIG1 AIP AK4 AKAP1 AKR1C1 AKR1C2 AKR1C3 ALDH1A2 ALDH1L1 ALDH1L2 ALDH3A2 ALDH4A1 ALDH6A1 ALDOA ALG13 ALG14 ALG6 ALG8 ALKBH5 ALPK1 ALPK3 AMFR AMIGO1 AMN1 ANAPC10 ANAPC7 ANGEL2 ANGPT2 ANGPTL5 ANKFY1 ANKRA2 ANKRD1 ANKRD10 ANKRD13A ANKRD13C ANKRD18B ANKRD23 ANKRD27 ANKRD33B ANKRD42 ANKRD50 ANKS1B ANP32B ANTXR1 ANTXR2 ANXA1 ANXA2 ANXA5 ANXA6 AOX1 AP3M1 AP4S1 APBB2 APEH APOBEC2 APOBEC3C APP APTX AQP4 ARAF ARB2A ARCN1 AREG ARF4 ARFGAP2 ARGLU1 ARHGAP20 ARHGAP24 ARHGAP28 ARHGAP32 ARHGAP36 ARHGAP42 ARHGEF10L ARHGEF12 ARHGEF37 ARHGEF9 ARID2 ARL13B ARL5B ARLN ARMC10 ARMC2 ARMCX1 ARMCX3 ARMCX6 ARPC3 ARPP21 ARRDC2 ARRDC3 ARRDC4 ARSG ART1 ASAP1 ASAP3 ASB10 ASB11 ASB12 ASB13 ASB16 ASB18 ASB2 ASB4 ATAD2 ATAD2B ATF2 ATF3 ATF4 ATF7IP2 ATG10 ATG2B ATG4D ATMIN ATP10D ATP11C ATP13A3 ATP1A2 ATP1B3 ATP2A1 ATP2B2 ATP5ME ATP6AP2 ATP6V1A ATP6V1E1 ATP8B4 ATPSCKMT ATXN10 ATXN2 AURKA B3GLCT B3GNT2 B4GAT1 BAG5 BAG6 BAIAP2L1 BAZ1A BBS10 BCL2 BCL6 BDH2 BHLHE41 BICD1 BICDL1 BIN1 BLMH BLTP3B BLVRB BMAL1 BMP2 BMP2K BNIP3L BOLL BPGM BPNT2 BRK1 BSG BTBD10 BTBD6 BTD BTG3 BZW1 C10orf71 C11orf68 C14orf132 C1GALT1 C1QTNF7 C1S C1orf105 C1orf162 C2CD5 C5orf15 C5orf24 C5orf63 C6 CA5B CACNA1S CACNG1 CACNG6 CADM2 CADPS2 CALCRL CALM1 CALML6 CAMK2D CAMK2G CAMKMT CAND2 CANX CAPN1 CAPRIN1 CAPRIN2 CAPZA1 CARF CARM1 CASK CASQ2 CAV3 CBFB CBLB CC2D2A CCAR1 CCDC110 CCDC125 CCDC14 CCDC150 CCDC191 CCDC3 CCDC30 CCDC39 CCDC6 CCDC62 CCDC69 CCDC8 CCDC80 CCDC88A CCDC88C CCNH CCNK CCT3 CD109 CD163 CD164 CD200R1 CD226 CD2AP CD47 CD58 CD59 CD69 CD82 CD86 CD9 CDC14A CDC42EP3 CDC42SE1 CDC42SE2 CDC73 CDCA7L CDH11 CDH2 CDIN1 CDK12 CDK14 CDK17 CDK19 CDK2AP1 CDKN1A CDR2 CEBPD CELF2 CENPF CENPU CENPW CEP120 CEP126 CEP135 CEP290 CEP83 CEP85 CEP95 CEPT1 CERKL CES1 CFAP107 CFAP20 CFAP418 CFAP44 CFAP97 CFH CFHR1 CFHR2 CFHR3 CFLAR CGAS CHAF1B CHD1L CHD4 CHD7 CHI3L1 CHIC1 CHMP5 CHMP6 CHMP7 CHN1 CHP1 CHRNA1 CHRNB1 CHRND CHRNG CHST15 CIAO2B CIART CIPC CKAP2 CKB CKM CKS1B CLCN1 CLCN5 CLEC12A CLEC4A CLIC2 CLIC4 CLIC5 CLN5 CLPP CLTCL1 CMBL CMTM7 CMTR2 CNKSR1 CNN3 COBLL1 COG4 COIL COL19A1 COL21A1 COL24A1 COL25A1 COL5A2 COQ10A COQ2 CORO1C COX14 COX18 COX20 COX5B CP CPAP CPD CPNE8 CPSF6 CPSF7 CRB1 CREBZF CRIM1 CRLS1 CRY1 CRYBA4 CSNK1A1 CSNK1G1 CSTB CTAG2 CTDNEP1 CTDSP2 CTH CTPS1 CTSC CTSF CTSO CTTNBP2 CTTNBP2NL CTXN3 CUEDC1 CXADR CXCL14 CYBB CYC1 CYLD CYP1B1 CYP20A1 CYP2R1 CYP51A1 CYSLTR1 CYTIP CYYR1 DAAM1 DAAM2 DAB2 DAB2IP DAPK1 DARS2 DBP DCAF11 DCAF4 DCBLD1 DCBLD2 DCLK1 DCP1B DCTN3 DCTN6 DCUN1D2 DDAH1 DDIT4L DDR2 DDT DDX17 DDX23 DDX5 DDX60 DDX60L DEGS1 DENND4A DENND6A DEPP1 DES DEXI DGAT1 DGCR6 DGKH DHCR7 DHPS DHRS7B DHRS7C DIAPH1 DIO2 DIP2C DIPK1A DIPK2A DISP1 DLC1 DLX5 DMPK DMTF1 DMXL2 DNA2 DNAAF9 DNAH11 DNAJA1 DNAJB11 DNAJB5 DNAJC15 DNASE2 DNM2 DNMT1 DOCK10 DOCK11 DOCK9 DOK5 DOP1B DPP4 DPT DPY19L1 DPYSL3 DSE DSEL DTD2 DTNA DUSP10 DUSP26 DUSP29 DUSP3 DUSP4 DUX4 DVL1 DYNC1LI2 DYNC2H1 DYNLL1 DYRK1B DZIP1 E2F3 EBF2 ECM2 EDA2R EDIL3 EEF1A2 EEF2K EEIG2 EFCAB7 EFHC1 EFNA5 EIF2S3 EIF4B EIF4EBP1 EIF4G1 EIF4H ELAC1 ELMO1 ELN ELOVL5 ELP1 EMD EML1 ENAH ENO3 ENOPH1 EOGT EPB41L3 EPS8 EPSTI1 ERAP2 ERBB3 ERCC2 ERI1 ERI2 ERI3 ERMARD ERRFI1 ESYT2 ESYT3 ETF1 ETS2 EVI2B EWSR1 EXOG EXOSC3 EXPH5 EYA1 EZH2 FAF2 FAM111A FAM13C FAM171B FAM174A FAM174B FAM234A FAM50B FAM76B FAM78A FAM89B FAM91A1 FANCE FAP FAR2 FAS FASTK FAT1 FAT4 FBP2 FBXO31 FBXO32 FBXO40 FBXO5 FBXO7 FBXO9 FBXW4 FBXW5 FCHSD2 FEM1A FGD6 FGF7 FGF9 FGL2 FHL3 FHOD1 FIBIN FIGNL1 FLII FLNC FLRT2 FMN1 FMO3 FMO4 FMOD FMR1 FN3KRP FNBP1 FOXJ3 FOXO4 FRA10AC1 FREM1 FREM2 FRG1 FRS2 FRZB FSAF1 FST FUCA1 FUCA2 FURIN FUT8 FXR2 FXYD1 FYB1 FYB2 FYN FYRD1 FZD3 FZD6 FZD7 GABPB2 GADD45A GADD45G GALC GALNT17 GALNT7 GAMT GAN GAPDH GASK1B GATM GBP2 GCA GCAT GCH1 GCNT2 GDAP1 GDNF GFER GFOD1 GFUS GGCT GGT7 GIMAP2 GIT2 GLCCI1 GLG1 GLI3 GLIPR1 GLRX GLRX2 GLRX3 GLS GLT8D2 GLUL GMPR GNA11 GNAI1 GNAL GNB4 GNG11 GNG12 GNG2 GOLGA7B GOLM1 GOLT1B GOPC GORAB GOT2 GPALPP1 GPAT3 GPATCH11 GPATCH2 GPATCH8 GPD1 GPM6B GPR157 GPR180 GPR183 GPR52 GPRC5B GPRC5C GPS1 GPT2 GPX8 GRAMD1B GRAMD2B GRB10 GREB1L GRIP2 GRK3 GSAP GSK3B GSPT2 GSTT1 GTF2I GTF2IRD1 GUCD1 GXYLT2 GYPC H1-0 H2AC20 H2BC12 H2BC5 H3-4 H4C14 H4C15 H6PD HABP4 HACD3 HACD4 HAPLN4 HAS2 HAUS6 HAX1 HBEGF HBZ HCN1 HDAC11 HDAC2 HDAC5 HDGFL3 HECTD2 HECTD4 HERC5 HEXIM1 HEXIM2 HGF HHATL HHIP HIF1A HJV HMBOX1 HMCES HMCN1 HMG20A HMGB2 HMGCL HMGCR HMGN1 HMGN2 HMGN3 HMGN5 HNRNPAB HNRNPH1 HNRNPR HOOK1 HOOK2 HORMAD1 HOXA11 HOXA7 HOXC10 HOXC5 HOXC8 HOXC9 HPD HPGD HPGDS HPRT1 HS2ST1 HSD17B12 HSPA13 HSPA2 HSPA4L HSPB3 HSPB8 HVCN1 IAH1 ICA1 ICA1L ID2 ID3 IDH2 IDH3B IDI2 IDNK IFFO2 IFI16 IFI44 IFI44L IFIT5 IFITM10 IFT20 IFT38 IGF1 IGF1R IGFN1 IGSF11 IL12RB2 IL1R1 IL21R ILRUN IMPA1 IMPA2 INPP5A INSR INTS1 INTS2 INTS6L IPMK IPO13 IQGAP1 IQGAP2 IRAK4 IRS1 IRS2 ISOC1 ITGA10 ITGA4 ITGA6 ITGA7 ITGA8 ITGAV ITGB5 ITGBL1 ITPR1 ITPRID2 IVNS1ABP JAM2 JAM3 JAZF1 JMJD6 JPH1 JPH2 KANK1 KAT2B KBTBD12 KBTBD13 KBTBD4 KCNA7 KCNJ11 KCNMB3 KCNMB4 KCNN3 KCNS3 KCNT1 KCNT2 KCTD1 KCTD3 KCTD6 KDM4C KDM5B KDM7A KDSR KEAP1 KHDC4 KHDRBS1 KIAA0040 KIAA0753 KIAA0825 KIAA0930 KIAA1217 KIAA1328 KIAA1671 KIF13B KIF1C KIF2A KIT KITLG KLC1 KLF15 KLF3 KLF4 KLF9 KLHDC3 KLHDC8B KLHL15 KLHL2 KLHL21 KLHL3 KLHL30 KLHL33 KLHL34 KLHL38 KLHL4 KLHL40 KPNA2 KRABD4 KRABD5 KRAS KRTAP10-5 KYAT1 L3HYPDH LAMA2 LAMA4 LAMC1 LANCL2 LAYN LCA5 LCLAT1 LCP1 LDAH LDHA LDHB LDLRAD4 LEF1 LETMD1 LGI1 LGMN LHFPL6 LHX5 LIMA1 LIMK2 LIPF LIPJ LMAN2L LMBR1 LMCD1 LMLN LMO4 LMO7 LMOD1 LNX2 LONP1 LONRF3 LPAR4 LPAR6 LPGAT1 LRCH1 LRIG1 LRP3 LRPAP1 LRRC14B LRRC17 LRRC20 LRRC28 LRRC34 LRRC3B LRRC49 LRRC8B LRRCC1 LRRFIP2 LRRK2 LRRN1 LRRN3 LRRTM4 LSM10 LSS LTBP1 LUC7L LUC7L3 LUM LUZP1 LYN LZTS1 MAB21L1 MACF1 MACROD1 MACROD2 MAF1 MAGED1 MAGED2 MAGI1 MAGI3 MAGOH MAGT1 MAK16 MAN1A1 MAN2A1 MAN2A2 MANBA MANEA MANSC1 MAOA MAP1B MAP2 MAP2K2 MAP2K4 MAP2K7 MAP3K1 MAP3K7 MAP4K4 MAPK1 MAPK12 MAPK1IP1L MAPKAPK3 MARCHF5 MARK1 MAVS MB MBP MCAM MCOLN3 MCU MCUB MDM2 MDM4 ME2 MED23 MED25 MEDAG MEF2A MEGF10 MEGF9 MEPCE METTL13 METTL25 MFAP3L MFN2 MFSD1 MFSD8 MGMT MGP MGST1 MIB2 MID1 MINAR1 MINPP1 MKNK2 MLLT11 MLXIP MME MMP16 MN1 MOB1A MOB1B MOB3B MPHOSPH9 MPV17L MR1 MRAS MRC1 MRPL19 MRPS21 MRRF MS4A2 MS4A4A MS4A6A MSANTD2 MSANTD4 MSL1 MSR1 MSRB3 MSS51 MT1X MT2A MTA3 MTBP MTHFD2 MTHFD2L MTMR1 MTMR12 MTMR14 MTMR2 MTMR3 MTR MTX3 MUC20 MUSK MYBL1 MYBPC2 MYEF2 MYF5 MYH1 MYH10 MYH2 MYH3 MYH7 MYH8 MYL11 MYL3 MYL5 MYL7 MYLIP MYLK2 MYLK3 MYO10 MYO1D MYO1E MYO5A MYOF MYOG MYOM2 MYORG MYOZ1 MYOZ3 NAA50 NAAA NAALAD2 NABP1 NADK2 NAGA NAIP NANOS1 NANP NAP1L2 NAP1L3 NAPSA NASP NAV3 NCALD NCAM1 NCAM2 NCBP1 NCBP3 NCEH1 NCOA1 NCOA2 NCOA6 NCOA7 NCOR1 NCR3LG1 NDFIP1 NDUFV1 NECTIN3 NEK10 NELFB NES NEU3 NEURL1 NEURL4 NF1 NFATC1 NFE2L1 NFIL3 NFYA NHLRC3 NIBAN1 NID2 NLK NLN NOC2L NONO NOP9 NOVA1 NPLOC4 NPNT NPR3 NR1D1 NR1H2 NR2C1 NR2F6 NR4A1 NRCAM NRG4 NRN1 NSMCE4A NSUN3 NSUN5 NSUN6 NUCB1 NUDCD3 NUDT21 NUMB NUP62CL NUPR1 NUSAP1 OAT OBSCN ODC1 ODF2L OFD1 OGDH OGFRL1 OGN OMD OR5M10 ORAI1 ORMDL1 OSBPL2 OSBPL3 OSBPL6 OSBPL8 OSGIN1 OSMR OSTF1 OTUD3 OTUD7B PA2G4 PABIR2 PABIR3 PABPC1 PACRGL PACS2 PAG1 PAGR1 PAICS PAK1 PAK2 PAN3 PANK2 PANK3 PANK4 PANX1 PAPSS1 PARP11 PARP16 PARP4 PARVA PATZ1 PAX3 PBLD PCBP4 PCDH18 PCDH9 PCDHB10 PCDHB11 PCDHB12 PCDHB13 PCDHB14 PCDHB15 PCDHB16 PCDHB4 PCDHB5 PCDHB6 PCDHB7 PCDHB8 PCID2 PCIF1 PCLO PCNA PCOLCE2 PCYOX1 PDCD2 PDCD5 PDCD6IP PDE11A PDE8A PDE8B PDGFA PDGFC PDGFD PDGFRA PDGFRL PDHB PDK2 PDZRN3 PEAK1 PEBP4 PECAM1 PEG10 PELI1 PER1 PER3 PERM1 PEX5L PFDN6 PFKFB1 PFKFB3 PFKM PFN2 PFN4 PGAM2 PGAP1 PGM1 PGM2 PGPEP1 PGPEP1L PGRMC1 PHACTR4 PHB1 PHC1 PHEX PHF11 PHF14 PHF6 PHKA1 PHKG1 PHLDA1 PHLDB2 PHTF1 PIAS2 PIAS4 PIGB PIGW PIH1D1 PIK3IP1 PIK3R3 PIKFYVE PIM3 PINK1 PIP4K2B PIP4P2 PIP5K1B PITHD1 PITPNA PIWIL2 PIWIL4 PKD2 PKDCC PKNOX1 PKNOX2 PKP4 PLCD3 PLCD4 PLCE1 PLCH1 PLD1 PLEC PLEK PLEKHA2 PLEKHA5 PLEKHA6 PLEKHF1 PLEKHF2 PLEKHH2 PLEKHM2 PLEKHM3 PLIN2 PLIN4 PLK2 PLP1 PLPP7 PLPPR4 PLSCR1 PLSCR4 PLXNC1 PM20D2 PMAIP1 PMEPA1 PMPCA PNMA6A PNMA8A PNMT PNN PNPLA3 PNPLA6 PNPLA7 POC5 POGLUT1 POGLUT3 POLDIP2 POLG2 POLR1F POLR2I POLR3B POLR3F PON2 POP1 POSTN PPCS PPDPFL PPFIA1 PPIA PPIC PPIL4 PPM1D PPM1J PPM1L PPME1 PPP1R12B PPP1R3C PPP2R1A PPP2R2B PPP2R3B PPP4R1 PRDM7 PREPL PRICKLE2 PRIMPOL PRKAA1 PRKACB PRKAG3 PRKAR1A PRKCQ PRKD1 PRL PRMT1 PRNP PROM1 PROS1 PRPF38B PRPSAP2 PRR32 PRRC2C PRRX1 PRTG PRUNE2 PRXL2C PSD3 PSEN2 PSMD2 PSME1 PSPH PTBP3 PTCH2 PTEN PTGDR PTGFR PTGR1 PTK2 PTN PTOV1 PTP4A3 PTPN2 PTPN22 PTPN3 PTPRC PTPRD PTPRG PTPRJ PTPRK PTPRO PUM2 PYGL PYGM QDPR RAB11A RAB14 RAB1B RAB22A RAB27A RAB28 RAB30 RAB31 RAB3IP RAB8B RABGAP1L RAD23A RAD51B RAD9B RAI14 RALGPS2 RANBP1 RAP1GDS1 RAPH1 RASGRP3 RASL12 RASSF2 RASSF3 RASSF9 RBBP4 RBBP6 RBBP7 RBBP8 RBM12B RBM25 RBM28 RBM38 RBM39 RBM44 RBM5 RBM6 RBM8A RBMS3 RC3H2 RCBTB2 RCC1L RCN1 REEP5 RELCH REPS2 REV3L RFLNB RFTN1 RFTN2 RFXAP RGCC RGS1 RGS10 RGS2 RGS22 RGS9BP RHOA RHOBTB1 RHOBTB3 RIC1 RIMKLB RIPK1 RIPK2 RMDN2 RNASEH2B RNF123 RNF125 RNF126 RNF138 RNF139 RNF150 RNF157 RNF17 RNF217 RNF34 RNF41 RNFT1 RNPC3 RORC RPA1 RPF2 RPGRIP1L RPL12 RPL3L RPL7L1 RPP25L RPS14 RPS15 RPS27A RPS6KA5 RPS6KA6 RPS8 RPS9 RPSA2 RPTOR RPUSD4 RRAGB RRH RRS1 RSRP1 RTTN RUNX1 RUNX1T1 RXRA RYR1 S100A1 S100A10 S100A11 S100PBP SAMD3 SAMD4A SAMHD1 SAMM50 SASH1 SAT1 SATB2 SCARB2 SCN1B SCN2B SCN4A SCO1 SCUBE2 SDC2 SDF2 SDHA SDHC SEC11C SEC14L1 SEC22B SEC24D SEC31A SELENBP1 SELENOK SELENOT SEMA6A SEPTIN11 SERPINB1 SERPINB8 SERPINB9 SERPINE2 SERPINI1 SESN3 SETBP1 SETD4 SETD5 SETDB2 SETMAR SFMBT2 SFRP4 SGCA SGCE SGCG SGF29 SGMS2 SGPL1 SGTB SH2B2 SH2D1B SH2D7 SH3BGRL SH3BGRL2 SH3KBP1 SH3RF2 SHMT1 SHQ1 SHTN1 SIKE1 SIM1 SIMC1 SINHCAF SIPA1L2 SIRT2 SLAIN1 SLAIN2 SLC11A2 SLC16A6 SLC16A9 SLC19A2 SLC1A4 SLC20A2 SLC22A3 SLC25A16 SLC25A23 SLC25A25 SLC25A32 SLC25A33 SLC25A34 SLC25A38 SLC27A1 SLC29A1 SLC2A13 SLC2A4 SLC30A4 SLC30A5 SLC30A7 SLC33A1 SLC35A5 SLC35D1 SLC35D2 SLC36A1 SLC37A4 SLC38A1 SLC38A3 SLC38A6 SLC39A10 SLC39A11 SLC40A1 SLC41A2 SLC41A3 SLC43A1 SLC47A2 SLC4A7 SLC71A1 SLC7A2 SLC7A5 SLC7A6 SLC7A6OS SLC9A9 SLFN11 SLFN5 SLPI SLX4IP SMAD1 SMAD9 SMAP2 SMARCC1 SMARCE1 SMC1A SMCHD1 SMPX SMS SMURF1 SMURF2 SNAI2 SNAP29 SNED1 SNTA1 SNX1 SNX7 SOBP SOCS4 SOD1 SOD2 SOX13 SP100 SP110 SP140L SPAG16 SPAG17 SPARC SPATA18 SPATA6 SPCS3 SPEG SPEN SPIDR SPIN1 SPOCK1 SPR SPRED1 SPRY1 SPSB1 SPSB3 SPTB SPTBN1 SPTLC1 SPTLC3 SPTSSB SQSTM1 SRD5A3 SREK1 SRF SRGAP2 SRGN SRL SRRD SRRM1 SRSF10 SRSF2 SRSF3 SRSF4 SRSF5 SRSF6 SS18 SSBP2 SSH2 SSR1 SSR3 SSX2IP ST3GAL2 ST3GAL3 ST8SIA2 ST8SIA4 STAC3 STAM STAMBPL1 STARD10 STARD13 STAT5B STAU1 STEAP3 STEAP4 STK11 STK17A STK17B STK25 STK38 STK40 STMN1 STOML2 STON2 STOX2 STS STYX STYXL1 SUB1 SUCO SUDS3 SUPT3H SUPT7L SUSD4 SYNE1 SYNJ1 SYNM SYNPO SYNRG SYPL1 SYTL3 SZRD1 TACC2 TAF1 TAF11 TAF4B TASP1 TBC1D17 TBC1D22B TBC1D32 TBC1D4 TBC1D8 TBC1D9 TBCA TBCEL TBP TBX1 TCAF1 TCAP TCEAL4 TCEAL7 TCEAL9 TCERG1 TCF12 TCF4 TCFL5 TCHP TCIM TCP11L1 TCTN1 TDO2 TECR TEF TENM1 TENT2 TENT5A TEP1 TERF1 TERF2 TESC TET1 TET2 TFEB TFG TFIP11 TFPI TGFB2 TGFBR1 TGIF1 TGM2 THADA THAP11 THAP7 THBS4 THEM4 THNSL2 THOC1 THRA THYN1 TIA1 TIAM2 TIFA TIMCC TIMP1 TLE1 TLE2 TLE5 TLR1 TLR2 TM2D1 TM4SF18 TMA16 TMBIM1 TMEM100 TMEM109 TMEM115 TMEM120A TMEM135 TMEM138 TMEM143 TMEM144 TMEM165 TMEM168 TMEM200A TMEM220 TMEM243 TMEM266 TMEM38A TMEM52 TMEM67 TMEM68 TMEM70 TMEM71 TMEM87B TMEM9 TMEM94 TMTC3 TMX1 TMX3 TMX4 TNFAIP8 TNFRSF10B TNFRSF19 TNNC2 TNNI2 TOM1 TOM1L2 TOP1 TP53 TP53BP1 TP53I3 TP53INP1 TPD52L1 TPI1 TPK1 TPST2 TRA2A TRAF3IP2 TRAF5 TRAK2 TRANK1 TRAP1 TRAPPC1 TRAPPC9 TRDMT1 TRERF1 TRIM22 TRIM27 TRIM28 TRIM33 TRIM38 TRIM44 TRIM55 TRIM63 TRIM7 TRIM9 TRIP10 TRMT1 TRMT10A TRMT2B TRMT5 TRPC1 TRPC4AP TRPM7 TRUB1 TSC2 TSC22D3 TSPAN13 TSPAN15 TSPAN3 TSPYL2 TST TTC12 TTC13 TTC14 TTC19 TTC32 TTC39B TTC39C TTC8 TUBA4A TUBA8 TUBB4A TUG1 TULP3 TWF1 TWF2 TWSG1 TXLNG TXN TXNDC12 TYRP1 U2AF1L4 UBALD2 UBAP2 UBB UBE2A UBE2D3 UBE2E2 UBE2H UBE2J1 UBE2V1 UBE2W UBL4A UBL7 UBLCP1 UBQLN4 UCHL1 UCK2 UCKL1 UCP3 UFM1 UGCG UGT3A1 UNC13B UNC45B UNC93B1 UPF3A UQCR10 UQCRC1 USF3 USP12 USP39 USP46 USP54 VAV3 VCAM1 VCAN VGLL3 VIPR2 VIT VPS26C VPS36 VPS51 VSIG10 VSTM4 VWA7 VWF WASF2 WASL WBP1L WDFY3 WDHD1 WDR11 WDR12 WDR13 WDR18 WDR25 WDR27 WDR36 WDR41 WDR75 WDTC1 WEE1 WNK1 WNK2 WSB1 WWC2 XAB2 XAF1 XG XPO5 XRCC4 XRRA1 YEATS2 YIF1A YWHAQ YWHAZ ZBED5 ZBTB16 ZBTB20 ZBTB21 ZBTB35 ZBTB47 ZC3H11A ZC3HAV1 ZCCHC24 ZCCHC9 ZDHHC13 ZDHHC14 ZDHHC15 ZDHHC21 ZDHHC6 ZEB2 ZER1 ZFAND3 ZFP3 ZFP36L1 ZFP82 ZFP90 ZFPM2 ZFTRAF1 ZFYVE1 ZIC1 ZKSCAN1 ZKSCAN8 ZMAT1 ZMAT3 ZMYM4 ZMYM6 ZMYND12 ZNF101 ZNF107 ZNF117 ZNF12 ZNF121 ZNF124 ZNF138 ZNF189 ZNF195 ZNF208 ZNF217 ZNF226 ZNF230 ZNF233 ZNF251 ZNF254 ZNF257 ZNF260 ZNF268 ZNF28 ZNF280C ZNF283 ZNF287 ZNF30 ZNF320 ZNF334 ZNF33B ZNF345 ZNF354A ZNF382 ZNF383 ZNF385B ZNF385D ZNF426 ZNF43 ZNF430 ZNF431 ZNF439 ZNF440 ZNF461 ZNF468 ZNF471 ZNF480 ZNF486 ZNF506 ZNF512 ZNF521 ZNF527 ZNF528 ZNF529 ZNF540 ZNF546 ZNF555 ZNF556 ZNF562 ZNF567 ZNF568 ZNF569 ZNF570 ZNF571 ZNF577 ZNF582 ZNF583 ZNF585A ZNF585B ZNF587 ZNF608 ZNF610 ZNF623 ZNF624 ZNF626 ZNF655 ZNF660 ZNF671 ZNF675 ZNF676 ZNF678 ZNF682 ZNF684 ZNF699 ZNF700 ZNF708 ZNF709 ZNF711 ZNF717 ZNF718 ZNF738 ZNF750 ZNF76 ZNF780B ZNF800 ZNF808 ZNF813 ZNF823 ZNF827 ZNF83 ZNF85 ZNF865 ZNF92 ZNF93 ZNRF2 ZRANB3 ZSCAN12 ZSWIM6
Column: 12017_2025_8847_MOESM1_ESM.xlsx-DEGs-Unnamed_25

Genes (27): ABCA8 ANXA1 ATP2B2 CANX CFH CHRND CORO1C ENO3 FHL3 GATM GLUL GMPR GRB10 IRS1 LMCD1 MKNK2 PABPC1 PPP1R3C PRNP PRRX1 PTPN3 RCBTB2 SCARB2 SH2B2 SNTA1 SPARC SRSF5
Column: 12017_2025_8847_MOESM1_ESM.xlsx-Drug-repurposing-Muscle_tissue

Paper: PMC11968496
